Source: Rummagene, which extracts columns of genes from supplementary tables. Genes are given as human symbols even where the study used another organism, and not in the table's order.

Genes (15): CXCL10, IL13, CCL2, CCL5, IL6, IL3, CXCL9, IL15, IL9, IL4, IL7, CALCA, IL2, IL10, LIF
Column: cells-13-00882.nxml-Table_1-Analyte

Genes (17): IL6, IL3, IL15, IL2, CCL5, VEGFA, IL10, IL5, IL9, CCL2, IL17A, CALCA, LIF, CXCL10, IL13, CXCL9, IL4
Column: cells-13-00882.nxml-Table_2-Analyte

Genes (16): IL4, IL15, LIF, IL10, CALCA, CX3CL1, CCL5, IL13, IL2, CCL2, CXCL10, IL7, CXCL9, IL3, IL9, IL6
Column: cells-13-00882.nxml-Table_3-Unnamed_0

Paper: PMC11120433
